Paper: PMC10559968
Source: Rummagene, which extracts columns of genes from supplementary tables. Genes are given as human symbols even where the study used another organism, and not in the table's order.

Column: mmc2.xlsx-Sheet1-aid
Caption: Multimedia component 2
Genes (53): AKT2, BATF2, BTLA, CD28, CD3D, CD3E, CD3G, CD80, CD86, CDC42, CTLA4, EGF, EGFR, EML4, HLA-DPA1, HLA-DPB1, HLA-DQA1, HLA-DQB1, HLA-DRA, HLA-DRB1, ICOS, IFNGR2, JUN, LCK, LYN, MAP2K3, MAP3K14, MAPK12, MCC, MLST8, MTOR, MYB, MYD88, NCOR2, NFATC2, NFATC3, NFKB1, NFKBIB, NRAS, PDCD1, PDCD1LG2, PLCG1, PPP2R1B, PPP2R5A, PPP2R5C, PPP3CB, PTEN, STAT1, STAT3, TLR2, TNFRSF14, TRIB3, ZAP70

Column: mmc1.xlsx-Sheet1-AAM
Caption: Multimedia component 1
Genes (165): ADGRL4, AKT1, AKT2, AKT3, ALB, ALK, BATF, BATF2, BATF3, BTK, BTLA, CD247, CD274, CD28, CD3D, CD3E, CD3G, CD4, CD80, CD86, CDC42, CDH3, CDSN, CHUK, CSK, CSNK2A1, CSNK2A2, CSNK2A3, CSNK2B, CTLA4, EGF, EGFR, EML4, FANCB, FOS, FYN, GPI, GRAP2, GRB2, GRHL2, HIF1A, HLA-DPA1, HLA-DPB1, HLA-DQA1, HLA-DQA2, HLA-DQB1, HLA-DQB2, HLA-DRA, HLA-DRB1, HLA-DRB3, HLA-DRB4, HLA-DRB5, HRAS, ICOS, ICOSLG, IFNG, IFNGR1, IFNGR2, IKBKB, IKBKG, IL16, JAK1, JAK2, JUN, KHDRBS3, KRAS, LAT, LCK, LSR, LYN, MAP2K1, MAP2K2, MAP2K3, MAP2K6, MAP3K14, MAP3K3, MAP3K8, MAPK1, MAPK11, MAPK12, MAPK13, MAPK14, MAPK3, MAPKAP1, MCC, MGP, MLST8, MTOR, MYB, MYD88, NACC2, NCOR2, NDRG1, NFATC1, NFATC2, NFATC3, NFKB1, NFKBIA, NFKBIB, NFKBIE, NLE1, NLRP12, NRAS, OPRL1, PAK1, PAK2, PAK3, PDCD1, PDCD1LG2, PDPK1, PIK3CA, PIK3CB, PIK3CD, PIK3R1, PIK3R2, PIK3R3, PLCG1, PON1, PPP2CA, PPP2CB, PPP2R1A, PPP2R1B, PPP2R5A, PPP2R5B, PPP2R5C, PPP2R5D, PPP2R5E, PPP3CA, PPP3CB, PPP3CC, PPP3R1, PPP3R2, PRKCQ, PRR5, PTCHD3, PTEN, PTPN11, PTPN6, RAC1, RAF1, RAPGEF5, RASGRP1, RELA, RICTOR, RPS6KB1, RPS6KB2, SMOC1, SRC, SRXN1, STAT1, STAT3, TBCA, THEM4, TICAM1, TICAM2, TIRAP, TLR2, TLR4, TLR9, TNFRSF14, TRAF6, TRIB3, VAV1, YES1, ZAP70
